Paper: PMC10728019 (part 1 of 3)
Gene lists read by software from the paper's tables and supplementary files (Rummagene). Names were converted to human gene symbols, whatever the organism studied; row order is not kept.

Column: CAS-114-4732-s003.docx-0-ARID2_expressing_cells
Caption: express ARID2, KMT2B, USP9X, YAP1, NFIB, and DDX3X compared to the nonexpressing cells (Table **S17**)  Table S17  Click here for additional data file
Genes (40): KDM5B, HSP90B1, POLR2J3, SLC38A2, HNRNPH1, COL17A1, LAMA3, CTSL, ANKRD12, TACSTD2, EPPK1, HSPA1A, RESF1, VEGFA, MTDH, ITGB4, SYNE2, RNF213, F3, AHNAK, TNFSF10, VMP1, HSPA5, SON, UGCG, SKIL, DYNC1H1, CCNL1, SMG1, MACF1, SLC2A1, APLP2, ERO1A, ZNF292, RND3, WSB1, DSP, RRBP1, IQGAP1, AKAP9

Column: CAS-114-4732-s003.docx-0-KMT2B_expressing_cells
Caption: express ARID2, KMT2B, USP9X, YAP1, NFIB, and DDX3X compared to the nonexpressing cells (Table **S17**)  Table S17  Click here for additional data file
Genes (12): PLCG2, PLEC, ELF3, JUN, PARP14, FOSB, PPP1R10, PPP1R15A, CCNL1, MACF1, RNF213, VMP1

Column: CAS-114-4732-s003.docx-0-YAP1_expressing_cells
Caption: express ARID2, KMT2B, USP9X, YAP1, NFIB, and DDX3X compared to the nonexpressing cells (Table **S17**)  Table S17  Click here for additional data file
Genes (7): TGFBI, SLC2A1, VMP1, EMP1, LAMA3, CTAG2, F3

Column: CAS-114-4732-s003.docx-0-NFIB_expressing_cells
Caption: express ARID2, KMT2B, USP9X, YAP1, NFIB, and DDX3X compared to the nonexpressing cells (Table **S17**)  Table S17  Click here for additional data file
Genes (27): PLEC, DST, HSPA5, PTHLH, FST, KRT6C, SERPINE2, CDK6, TNC, PTGS2, S100A8, IQGAP1, VMP1, ITGB1, LAMB3, S100A9, FABP5, CAV1, DUSP6, ITGA6, LAMA3, THBS1, KTN1, F3, KRT6B, LAMC2, AHNAK

Column: CAS-114-4732-s003.docx-0-DROSHA_expressing_cells
Caption: express ARID2, KMT2B, USP9X, YAP1, NFIB, and DDX3X compared to the nonexpressing cells (Table **S17**)  Table S17  Click here for additional data file
Genes (13): SON, CANX, CENPF, KPNA2, NUFIP2, APP, EGFR, ATRX, SYNE2, CLCA2, UBE2C, CDK6, PML

Column: CAS-114-4732-s034.xlsx-C0_Enriched_Kegg_pathways-Unnamed_1
Caption: Table S10  Click here for additional data file
Genes (97): CBR1, MT-ND4, XAF1, GSTM3, KLK8, SPRR2E, MT-CO2, DSC2, MX1, PRXL2A, S100A9, ISG15, MT-CO3, LY6E, MT-ND5, LAP3, SBSN, AKR1C2, MT-ND1, IFIT1, KRTDAP, TMA7, CALML3, RPS5, SERPINB4, MT-ND3, S100A12, KRT6C, S100A7, IL32, S100A8, LGALS7B, BST2, MAGEA4, HLA-B, RPL34, MT-CO1, SOD1, RPS4Y1, RPS19, SERPINB3, AP2S1, SAA1, CNFN, TXNDC17, PI3, RPS11, LYPD3, KRT16, ITM2B, SELENOP, AKR1C3, MT-CYB, CD74, ATP5ME, TYMP, FTL, RPL22L1, RPS27, HLA-DRB1, IFI6, FXYD3, KRT1, FOSB, IFIT3, MT-ND6, SPRR1B, HLA-DRA, MT-ATP8, CXCL10, DSG1, GJB2, PDZK1IP1, SLPI, RPL13A, MAF, MT-ATP6, IFI44L, DBI, AKR1C1, CRABP2, GBP1, WARS1, STAT1, MT-ND4L, SPRR2D, PSMB10, LY6D, AKR1B10, MT-ND2, CSTB, KRT6B, SPRR2A, RPL28, CTAG2, GPR15LG, IFITM3

Column: CAS-114-4732-s034.xlsx-C1_Kegg_downregulated_genes-Unnamed_1
Caption: Table S10  Click here for additional data file
Genes (113): RPLP2, CHCHD10, SPRR1B, SLPI, HINT1, KRTDAP, COX7A2, PERP, CTAG2, ARPC3, LGALS7B, ACTG1, SPRR2E, NACA, ID1, EIF4EBP1, MAGEA4, MT-ND2, KRT16, OST4, KRT10, RPS3, NDRG1, CTSB, KRT6B, SAT1, EEF1A1, COX7C, SERPINB4, SLC25A5, CSTA, AKR1C1, PDZK1IP1, S100A12, RAB25, SLC25A3, RPS23, GJB6, HSPB1, SERPINB3, SERP1, FABP5, RAB38, RPS13, LY6D, CLTB, CRABP2, RHOV, MT-CO2, RPS25, S100A7, SPRR2D, FTL, SBSN, MT-ATP6, RPL26, SKP1, COXFA4L2, BTF3, DBI, MT-ND1, ANXA1, KRT6A, SERPINB1, RBP1, UQCRQ, RPL22L1, ATP5MG, ARLN, RPS4X, KRT1, CLIC3, TPT1, NEFL, CSTB, C1QBP, RPS7, GPR15LG, PI3, AKR1C2, SPRR2A, IL1RN, S100A8, MT-CO1, MT-ND3, CALM1, RPL24, RPS10, AQP3, MT-ATP8, RPS15A, CDA, MT-ND4, MT-ND4L, SELENOP, MT-ND5, FAM162A, RPL39, DMKN, KRT6C, S100A9, CD24, MT-CYB, REXO2, AKR1B10, GLTP, TPPP3, RPS26, TXN, DSG1, KRT17, FTH1, GSTM3

Column: CAS-114-4732-s034.xlsx-C2_Kegg_downregulated_genes-Unnamed_1
Caption: Table S10  Click here for additional data file
Genes (134): PHLDA1, KRT6C, ITGA6, CDK6, F3, KRT5, CD74, DSG1, KRT6A, CD59, ITGB4, PRNP, TPM1, SLC38A2, AREG, JUP, NFKBIA, CANX, IGFBP2, ITGA3, IFI6, RAB31, AQP3, SBSN, CDH3, JUN, PI3, TGFBI, TMBIM6, CLCA2, SLPI, CXCL10, CSTA, SPRR2E, CTNNAL1, LMNA, GJB2, SLC2A1, HSPH1, PSAP, GPR15LG, SLC3A2, FST, HLA-A, SLC7A5, CTSD, ODC1, PPP1R15A, AHNAK, SPRR2A, PLEC, CST3, TUBB2A, SFN, PERP, KRTDAP, LGALS3BP, S100A7, BSG, ITM2B, COL17A1, PKP1, DSC3, IGFBP6, CLIC3, ATP1A1, AHNAK2, HSP90B1, MMP1, CRABP2, KLK10, FGFBP1, CD24, HSPA5, S100A12, MALL, GJB6, SH3BGRL3, SDC4, ATP1B3, KRT15, CKAP4, KLF4, SERPINE2, TACSTD2, INHBA, RTN4, CAV1, CD44, DMKN, RHOD, KTN1, APP, ANXA1, DSP, IER3, PPDPF, P4HB, SPRR1B, CALR, HLA-C, LAD1, DSC2, FOS, KRT6B, DDIT4, KRT1, IL1RN, CDKN2A, DSG3, KRT14, ITGB1, LGALS7B, CD9, GRN, PPIB, HLA-E, LAMA3, DUSP1, YWHAZ, GLTP, B2M, HSPA1A, LAMC2, SAMD9, KRT16, PLAU, CSTB, RPS4Y1, LYPD3, LAMB3, SPRR2D, PDIA3, SDC1

Column: CAS-114-4732-s034.xlsx-C3_Kegg_downregulated_genes-Unnamed_1
Caption: Table S10  Click here for additional data file
Genes (91): NRARP, DUSP1, CD9, SAA1, IL32, CHCHD10, IGFBP2, CTSB, KRT6B, SERPINB3, HLA-A, S100A14, ATF3, CTAG2, RPL26, SERPINB4, WARS1, GPR15LG, HSP90B1, FABP5, TACSTD2, ISG15, SLPI, NEFL, H2AJ, HLA-B, SPRR1B, LYPD3, LGALS7B, ISG20, RHOV, GPX2, KRT1, AQP3, IGFBP6, FOS, SCD, SERPINB1, RPL22L1, ATP1A1, CTSC, DMKN, CA2, PI3, GLTP, IRF1, SELENOP, KRT6C, NICOL1, SBSN, SOD2, KRT18, TNFSF10, CD74, CLIC3, RPL29, AKR1B10, HLA-C, RAB25, LY6D, S100A12, HLA-E, DSG1, KRT6A, KRTDAP, TPPP3, PDZK1IP1, SPRR2D, S100A9, COXFA4L2, HSPA1A, JUND, CRIP1, FOSB, MAGEA4, LGALS3BP, DSP, CRABP2, KRT8, FGFBP1, NFKBIA, GBP1, CSTA, S100A7, CXCL10, GRN, KRT17, C1QBP, FXYD3, S100A8, SPRR2A

Column: CAS-114-4732-s034.xlsx-C4_Kegg_downregulated_genes-Unnamed_1
Caption: Table S10  Click here for additional data file
Genes (129): ATP1B3, PI3, HLA-DRB1, ITGB1, FOSB, SPRR2D, KLF4, CAV1, ODC1, IFI6, TMBIM6, CALR, DSG1, PRSS23, LMNA, PSAP, KRT1, KRT14, CLSTN1, CTNNAL1, LAMB3, RPN2, SPCS2, H4C3, UBE2C, PDIA3, CD59, CDKN2A, ITGA6, KTN1, KRT18, TECR, FOS, HMGB2, KRTDAP, DSC3, P4HB, LAPTM4A, IGFBP2, TAP1, HSPA1A, GJB2, KDELR2, GPR15LG, PDIA6, SERPINE2, AQP3, CD63, MMP1, ITGA3, KLK8, ATP1A1, SERINC2, PERP, FGFBP1, HOPX, LAMP1, SLC3A2, TNFRSF12A, RPS4Y1, CD24, COL17A1, CTSD, MTDH, HLA-E, SBSN, ITGB4, F3, SPRR1B, NFKBIA, AREG, TOP2A, PLEC, HSPA1B, TAPBP, FST, PPIB, TACSTD2, CST3, HSP90B1, KRT16, IL1RN, SLC7A5, KRT5, SPRR2A, SDC1, HSPA5, APLP2, TNFSF10, CKAP4, TUBA1B, IGFBP7, B2M, CD44, CD74, RAB31, HLA-C, GRN, C12orf75, PPP1R15A, TUBA1C, TGFBI, HLA-DRA, PRNP, IER3, KLK10, APP, RHOD, LGALS3BP, HLA-B, IGFBP6, BSG, S100A7, DSC2, LYPD3, LAMC2, CD9, KRT6C, GLTP, CANX, LAMA3, HLA-A, ITM2B, CDC20, DSG3, CLCA2, SLC38A2, GJB6, RTN4

Column: CAS-114-4732-s034.xlsx-C5_Kegg_downregulated_genes-Unnamed_1
Caption: Table S10  Click here for additional data file
Genes (155): CD74, DUSP1, ACTB, HSPA1B, RND3, CA2, H4C3, PTMA, KLF5, LAMC2, GLTP, SDC4, JUNB, CAV1, LAMB3, SPRR1B, SDC1, PABPC1, YWHAZ, DSC2, DDX17, SFN, DSG3, JUN, SLK, PTHLH, RPS4Y1, UBE2C, SERPINE2, ITGB1, ZFP36L1, IER3, MAPK6, PRKDC, KLF4, FST, CAVIN1, PPDPF, ZFP36, CLSTN1, CDV3, RHOD, EIF4G2, NFKBIA, ANXA1, HSPA1A, PLEC, AHNAK, CDC20, RAB31, DST, SPRR2A, VIM, CCNB1, TUBB4B, EIF4G1, CDKN2A, MCL1, EZR, IGFBP6, KRT15, GJB2, DSG1, SFPQ, BICD2, CXCL8, CD24, SBSN, FOSB, RHOB, MIB2, ODC1, TMOD3, PTBP3, CCND1, KRTDAP, IQGAP1, PPP1R15A, RNF213, ITGA3, MT2A, F3, SYNE2, LMNA, HOPX, CTNNAL1, EIF3A, SH3BGRL3, RAD21, SLC7A5, RALBP1, IL1RN, C12orf75, LAMA3, CAV2, TUBA1B, HSPA5, UPP1, ATF3, FGFBP1, TOP2A, LGALS1, MT1E, DSP, SYNCRIP, LRRFIP1, PPP1CB, INHBA, HMGB2, CRIP1, DRAP1, CDK6, HNRNPU, AHNAK2, TPM1, DEK, KRT6C, AQP3, SPRR2D, HSPH1, VCP, HSP90AA1, TP63, CKAP4, TNC, MDFI, SLC38A2, DNAJB1, HNRNPA2B1, HNRNPH1, PCBP1, NUCKS1, EIF3J, MSN, AREG, TUBB, DDIT4, ITGA6, KRT1, TUBA1C, FOS, PHLDA1, COL17A1, PRRC2C, PRNP, PLS3, JUP, FLNA, C6orf62, KLK10, HMGB1, MMP1, SET, MTDH, SMC4

Column: CAS-114-4732-s034.xlsx-C6_Kegg_downregulated_genes-Unnamed_1
Caption: Table S10  Click here for additional data file
Genes (62): GLTP, GJB2, KRT1, ARLN, DSP, GJB6, SBSN, SERPINB3, CXCL14, FABP5, S100A9, RAB25, LY6D, MT-ND5, CSTA, SERPINB1, COXFA4L2, KRT6A, SLPI, ANXA1, SPRR2A, AKR1C3, PDZK1IP1, PKP1, HOPX, GSTM3, PI3, MT-ND4L, AQP3, S100A14, PERP, CLIC3, MAGEA4, SPRR1B, SELENOP, CSTB, EIF4EBP1, NEFL, AKR1C1, KRT6B, CTAG2, MT-ND2, AKR1B10, SERPINB4, RPL22L1, DSG1, S100A7, RHOV, AKR1C2, MT-ND6, CRABP2, LGALS7B, KRTDAP, DMKN, KRT6C, KRT16, NDRG1, SPRR2D, S100A8, GPR15LG, TPPP3, MT-ATP8

Column: CAS-114-4732-s034.xlsx-C7_Kegg_downregulated_genes-Unnamed_1
Caption: Table S10  Click here for additional data file
Genes (151): PSMB9, OAS3, PDLIM4, CKS1B, PHPT1, COXFA4L2, MT2A, PCLAF, COL17A1, WARS1, IFI44, H4C3, CXCL10, VIM, EID1, CRIP1, JPT1, CAV1, GBP1, SP100, INHBA, FST, CCND1, PARP14, NEFL, HSPA5, CAVIN1, NDRG1, ITGB1, IFIT3, MMP1, B2M, TUBA1B, UBE2C, LY6K, HSP90AA1, UBE2S, KPNA2, PRSS23, TOP2A, LAMB3, TK1, LAMC2, TGFBI, RNF213, IGFBP6, EMP3, BNIP3, HLA-DRA, PTTG1, AHNAK, LGALS1, KRT18, TNFRSF12A, HMGB2, IGFBP7, IFI35, HLA-B, HLA-A, EPSTI1, DEK, HSP90AB1, SPCS2, H2AZ1, PSMA4, FLNA, HLA-DRB1, STMN1, TCEA1, TPM1, SOD1, CXCL14, ANXA5, VMP1, DUT, PTHLH, CHMP5, MAGEA4, DNAJA1, GNAS, PLEC, FTH1, S100A10, KRT8, PSME2, HNRNPA2B1, LY6E, EIF2AK2, PLEK2, TNFSF10, TUBB, IFI44L, ERO1A, CALD1, SYNE2, TNC, IFI6, TXNIP, F3, MX1, CTNNAL1, PSMB7, GCLM, CCDC85B, RRM2, HSPH1, CAV2, CHD4, EIF5, LAP3, IFI27, RAD21, LGALS3BP, NASP, IL32, DST, ISG15, ERH, PSMB8, STAT1, CDK6, BASP1, SAA1, UBE2L6, RHOD, IFIT1, SAMD9, RHOC, ITGA6, PSMD2, ISG20, PLS3, HLA-C, LAMA3, FTL, CD74, BST2, HMGN2, HSPA1A, CDC20, AP2B1, PPP1R14B, SMC4, C12orf75, PRKDC, ARPC1B, PLAU, CTAG2, SERPINE2, CKS2, JUN

Column: CAS-114-4732-s034.xlsx-C8_Kegg_downregulated_genes-Unnamed_1
Caption: Table S10  Click here for additional data file
Genes (170): PTHLH, HMGB2, SLC7A5, HSPA8, PTMA, SERPINE2, ARPC1B, NPM1, CKS2, NUDC, IFIT3, LSM7, IGFBP7, UBB, GCLM, LY6E, PSME2, HSP90AA1, HSPD1, TAPBP, KPNB1, EIF4A1, UBE2S, SNRPD1, LIMA1, CDK6, SIVA1, COL17A1, PFN1, HSPA1A, HNRNPF, TK1, LAMB3, FGFBP1, CALD1, CBX3, SUPT16H, FST, DEK, SNRPE, ADH5, LGALS1, TUBB, PLEC, KPNA2, TUBA1B, CAVIN1, LDHB, C12orf75, PDLIM1, NUDT1, UBE2C, HSP90AB1, RAB32, ITGA6, UQCRC1, PSMB10, GSTO1, STMN1, NDUFB10, MRPL51, SNRPG, HMGN2, NASP, PSMA4, PSMB9, IGFBP6, LAMA3, HNRNPD, BSG, SNRPD2, LAMTOR4, SYNE2, ERH, CCT5, C1QBP, ISG15, RANBP1, LAMC2, SNRPF, BIRC5, STOML2, RPL22L1, CXCL8, H2AZ1, CENPW, MRPL28, NUCKS1, HSPH1, DNAJA1, ENO1, SET, HLA-A, ACTN1, HLA-B, CTAG2, LGALS3BP, CDC20, NME1, INHBA, PPIB, HSPA5, CALR, WARS1, DST, NHP2, DUT, MAGEA4, TNFRSF12A, FEZ1, CXCL10, DDX21, PSMB3, TKT, ITGB1, PDIA3, PCLAF, HMGB1, SLC3A2, NAP1L1, CRIP1, CCNB1, PRMT1, IFI35, PRKDC, CKS1B, MT1E, KRT8, KRT18, S100A13, IFITM3, AREG, F3, HSPE1, SAA1, NEFL, MT2A, TPM1, PSMC3, PFDN6, FLNA, PTMS, CCT3, CTSB, VIM, RPSA, NUCLEOLIN, SNRPB, TGFBI, PKM, ANP32B, EMP3, PCNA, TOP2A, PSMA3, B2M, ITGA3, PSMB8, HNRNPU, CTNNAL1, TXNDC17, ITGB4, HNRNPA2B1, CXCL14, PTTG1, NDUFA13, PARK7, IL32, CAV1, HSP90B1

Column: CAS-114-4732-s034.xlsx-C9_Kegg_downregulated_genes-Unnamed_1
Caption: Table S10  Click here for additional data file
Genes (81): MAGEA4, FST, TXNIP, IFI44L, DDIT4, TPM1, MMP1, EPSTI1, SOD2, S100A7, ARLN, SDC4, BNIP3, COXFA4L2, CALM1, CCND1, WARS1, TMSB4X, LGALS1, CLIC3, CDKN2A, CALD1, BST2, IFIT1, CXCL10, SERPINB1, SBSN, NEFL, MX1, GBP1, MT2A, SAMD9, IL32, LAMC2, SERPINB3, LY6D, ISG15, PTHLH, EMP3, ERH, IFI6, RHOD, AREG, DMKN, LY6E, IFI27, ANXA2, KRT17, UBE2L6, TMEM265, TGFBI, LGALS3, ANXA1, CD24, STAT1, LAMB3, CTSC, EIF2AK2, KRT8, RBP1, NDRG1, CAV1, IFI44, IFIT3, EIF5, HSP90AA1, TNFRSF12A, KRT18, SACK1A, KRT10, HSPA1A, LY6K, SLPI, PSMB9, F3, VIM, INHBA, ISG20, UPP1, CDA, CTAG2

Column: CAS-114-4732-s034.xlsx-C10_Kegg_downregulated_genes-Unnamed_1
Caption: Table S10  Click here for additional data file
Genes (199): STMN1, TXNDC17, CAVIN1, TGFBI, HSPA8, RPL18A, PPP1R14B, FTL, RPS10, RPS6, RAB32, CENPW, SLC7A5, H2AZ2, HMGB1, RPL5, PMEPA1, RPLP1, FLNA, RPL23, RPL36, EEF2, EEF1B2, ITGA3, UBE2C, FST, CTSB, PLEK2, SERPINE2, F3, NUCLEOLIN, UBE2S, TUBA1B, RPS27A, RANBP1, MAZ, NEFL, TYMS, TMPO, SLC25A3, MT-ND4L, OAZ1, TIMM13, SRSF3, NME2, FTH1, ENY2, EEF1G, TRMT112, EEF1A1, ARPC1B, PABPC4, EIF3G, MT-ND6, CDC20, BIRC5, PTMA, IGFBP7, CAV1, RPL17, RPSA, RRM2, RPS5, CCDC85B, PFN1, ANXA5, SMC4, RPL21, ODC1, RPS15, RPL30, RPLP0, INHBA, LAMA3, CDK6, RPS25, LSM4, CKS1B, ITGA6, PRDX2, HMGB2, RPS3, MAGEA4, TOP2A, MT-CO2, RPL29, PDPN, PRDX5, RBM3, RPS28, MMP1, GCLM, MT-ND3, PDLIM1, VIM, LGALS1, RPL22L1, H2AZ1, RPL32, EIF3E, RPS14, UBA52, RPL8, RPS3A, SUPT16H, KRT18, PTTG1, PALLD, RPL7, S100A2, CTAG2, MT-ATP6, ADH5, LDHB, ERH, RPL15, CHD4, MT-ND4, MT-CO1, PABPC1, CCND2, MT2A, APEX1, IVNS1ABP, MT-CYB, FSCN1, CRIP1, PKM, HINT1, PCNA, LAMB3, IMPDH2, SNRPD2, TKT, ITGB4, ITGB1, DUT, TUBB, CALD1, HNRNPA1, MT1E, HMGN2, RPS26, EIF4B, SIVA1, RPS17, TNS4, RPS9, RPL10A, HSP90AB1, YBX1, MT-ND5, MT-ND2, RPS13, RPA3, DEK, RPL4, CCNB1, RAN, PAICS, FEZ1, MT-CO3, NDRG1, RPS2, S100A13, EMP3, HSP90AA1, COL17A1, PRKDC, C1QBP, RPL36AL, RPL26, ILF3, KRT8, RPS20, COTL1, LAMC2, MT-ATP8, RPL34, NAP1L1, IGFBP2, NPM1, MT-ND1, PTHLH, DST, CTNNAL1, HSPD1, CXCL14, C12orf75, ENO1, LIMA1, RPL14, SNRPE, CLNS1A, GPX4, AP2B1, PCLAF, HNRNPA2B1, RPL3

Column: CAS-114-4732-s034.xlsx-C11_Kegg_downregulated_genes-Unnamed_1
Caption: Table S10  Click here for additional data file
Genes (63): RPS4Y1, KRT5, KRT1, KLF4, CST3, MMP1, RHOD, SERPINE2, GJB2, DUSP1, LAMC2, PI3, SFN, KRT16, MALL, JUN, HOPX, CDKN2A, CSTB, PLEC, GPR15LG, KRT17, KRT14, KLK10, FOS, FGFBP1, S100A8, COL17A1, DSP, S100A7, SBSN, CRABP2, AQP3, AREG, SPRR1B, PRNP, PPP1R15A, LGALS7B, CD74, CD24, DSG1, KRT6C, ODC1, AHNAK, KRT6A, JUP, GSN, KRTDAP, CLIC3, LYPD3, SPRR2A, PPDPF, ANXA1, F3, PERP, SDC1, TSTD1, CTNNBIP1, KRT6B, SPRR2D, SH3BGRL3, DSC2, ITGA6

Column: CAS-114-4732-s034.xlsx-C12_Kegg_downregulated_genes-Unnamed_1
Caption: Table S10  Click here for additional data file
Genes (166): IFI35, TAP1, HLA-A, MT-ND5, KRT15, MT-CO3, STMN1, RPL22L1, FOSB, RPL34, WARS1, FTH1, PAICS, TK1, CD81, HMGB1, CD74, HLA-B, MT-ND6, MT-ND4L, PDLIM1, PTMA, DUT, HNRNPA1, TOP2A, SAA1, HSP90AB1, MT-CO1, RPS16, PRMT1, IGFBP7, ATP5ME, RPSA, DEK, PABPC1, RPS5, FTL, UBE2S, ITGB1, EEF1B2, SAMHD1, TUBA1B, RPL17, NICOL1, YBX1, MAGEA4, TXNDC17, SELENOP, IRF1, CTNNAL1, EIF4A1, RPS27, ACTN4, TMA7, RPS3A, MT2A, IFI6, RPS20, RPS4Y1, SOD1, RANBP1, MT-CO2, MT-ATP6, MX1, HSPE1, EEF2, RPS9, HSP90B1, HMGN2, COL17A1, MZT2A, RPS23, IFITM3, NUCLEOLIN, HLA-C, RPL32, HSPD1, RPL3, HNRNPU, IFI44, BST2, NDUFA13, NPM1, SNRPD2, IFIT3, RPL37A, RPL9, HLA-DRB1, RPS11, HINT1, PCLAF, MT-CYB, UBE2C, LY6E, EMP3, SLC25A6, IFI44L, MT-ND1, CCNB1, CHCHD10, MT-ND2, MT-ATP8, MT-ND3, RPS19, C1QBP, VIM, B2M, TUBB, CBR1, LDHB, RPS4X, HMGB2, HNRNPA3, H2AZ1, GCLM, HNRNPA2B1, MT1E, MT-ND4, PARP1, RPL10, RPL15, TUFM, TGFBI, CKS1B, CAVIN3, TKT, HSPA8, PDPN, NASP, CCT5, HSP90AA1, IFIT1, BASP1, RPL14, RPL36, RPL18A, DST, AP2S1, RPL13A, CXCL10, PSMB9, PPIA, TYMP, ISG15, CDC20, ADH5, PFN1, RPL28, EEF1D, RNF213, RACK1, RPL18, LGALS3BP, H4C3, CTAG2, ITGA6, CD63, CALR, LAP3, GBP1, RPL26, CXCL14, UQCRH, TNFSF10, PSMB10, SLC7A5

Column: CAS-114-4732-s034.xlsx-C14_Kegg_downregulated_genes-Unnamed_1
Caption: Table S10  Click here for additional data file
Genes (86): RPS9, FTL, RPLP1, RPL30, RPL31, RPS29, SERPINB3, EEF1G, RPL23A, RPL14, BTF3, IFI27, RPS26, RPL29, RPL9, RPS27, RPL19, RPS16, RPL17, RPS27A, RPL10, TMSB4X, TXN, RPL13, RPS7, S100A8, RPL10A, DYNLL1, FABP5, RPL7, RPLP2, RPS11, GSTP1, RPS25, RPL13A, S100A14, TPT1, RPS6, S100A11, RPL15, RPS15, CSTB, RPS10, RPS2, RPL34, RPS4X, RPL3, CSTA, KRT16, FAU, OAZ1, EEF1B2, RPLP0, RPL18A, RPL21, RPL7A, UBA52, NACA, RPS5, RPS13, RPL32, S100A2, RPS28, RPS15A, RPL5, RPS3A, FTH1, RPL39, RPS23, S100A9, RPL26, RPL41, MYL6, RPL27, RPS19, RPS18, RPL24, RPL37, RPL27A, RPS3, RPL12, RPSA, RPS14, RPL18, RPS12, RPL36

Column: CAS-114-4732-s034.xlsx-C15_Kegg_downregulated_genes-Unnamed_1
Caption: Table S10  Click here for additional data file
Genes (62): RPL27A, UBB, HSBP1, COXFA4L2, GPX2, RPSA, RPL22L1, RPL26, SERPINB3, NEFL, TIMM8B, EIF4A1, CA2, EIF4EBP1, RPL36, WARS1, RPS29, IFI27L2, KRTDAP, GLTP, S100A8, SNU13, MAGEA4, JUND, FABP5, LY6D, SNRPB, CHMP5, SERPINB1, SOD2, RHOV, RAB25, S100A9, PSMA6, TYMP, YWHAE, FOS, LGALS7B, H2AJ, TKT, S100A7, ATP5MC2, SLPI, SLIRP, MIF, RPS18, NAA38, S100A14, TMA7, ATP5MJ, PA2G4, KRT6B, AP2S1, CSTA, SERPINB4, RPL32, RPL29, VDAC3, CTAG2, RPL14, AKR1B10, GPR15LG

Column: CAS-114-4732-s034.xlsx-C16_Kegg_downregulated_genes-Unnamed_1
Caption: Table S10  Click here for additional data file
Genes (162): RPL34, RPL6, RPS26, ATP5MG, S100A10, CCT7, RPL22, RPS10, EEF2, FTL, RPL12, RPL18, GUK1, TUBB, RPL14, ACTB, NPM1, RPS28, MT1E, RPL9, RPS7, OAZ1, RPL13A, RPS8, SLC25A3, FAU, RPS24, RPL3, COMMD6, CXCL14, MIF, RPS16, KRT17, RPL11, RPS11, KRT5, RPS23, RPS27, RPL29, S100A2, RPS13, NME2, ERH, RPL27, ANXA5, UQCRB, PRDX5, RPS18, RPS19, NACA, FABP5, RPL35A, TOMM7, RPS14, COXFA4, LDHB, RPS29, ATP5MC3, MYL12B, MT2A, RPS15, COX6C, GAPDH, RPS12, UQCRH, RPL4, RAN, PSMA7, RPL41, ENO1, RPL7, TMSB10, RPL30, TXNDC17, COX8A, PPP1R14B, FTH1, RPSA, RPS27A, YBX1, RPS21, RPL13, RPL32, RPL22L1, RPL37, RPS15A, RPS9, RPL38, EEF1G, RPL10, RPL15, RPL26, RPL39, RPS3, RPS4X, LGALS1, TAGLN2, RACK1, HINT1, EEF1A1, RPL8, PFN1, RPL17, S100A6, RPL31, RPL37A, RPLP2, CHCHD2, ARPC1B, GSTP1, BTF3, RPL27A, RPL36, MYL6, RPS3A, POMP, ARPC2, EEF1B2, COX7C, PPIA, RPL28, RPL36AL, SRP14, RPL10A, PRDX1, PKM, RPS17, NDUFS5, RPL19, SNRPF, RPL7A, CAV1, ATP5MK, RPL36A, S100A11, RPL21, RPS5, RPLP0, RPL18A, DYNLL1, RPS2, RPS25, RPLP1, RPS20, LDHA, SEC61G, S100A14, ACTG1, RPL23A, UBA52, PDLIM1, RPL35, CFL1, ATP5F1E, TMSB4X, RPL5, RPL24, PTMA, RPS6, KRT14, RPL23, SERF2

Column: CAS-114-4732-s014.xlsx-C0_Enriched_Kegg_pathways-Unnamed_1
Caption: Table S9  Click here for additional data file
Genes (103): ACP1, AREG, NTMT1, PRSS3, MTCH1, CIB1, STMN1, METRN, SF3B6, KRT18, RNMT, MRPL52, SIVA1, PKM, ACTN1, F3, CKS2, PPIB, MRPL41, MTAP, CCND2, ANP32B, ARPC1B, DUSP6, MYL12B, HSP90AA1, CXCL8, S100A10, EZR, RAB32, GLO1, RPA3, H2AX, ZDHHC12, BAG1, PSMG2, CRIP2, SNRPB, SET, MT1X, RPL24, CKB, NEDD8, CLTA, CRIP1, PHLDA1, LGALS1, PSMB2, TYMS, JPT1, TUBB6, VAPA, CLIC1, MYL12A, NDUFV2, BRI3, TMOD3, PLAU, C12orf75, CLMB, CAV1, DAD1, CDK6, ANXA2, TOMM5, ENO1, RPL39L, MT1E, TMEM106C, RHOC, RAB31, TNFRSF12A, CDKN2A, FST, MT2A, CTNNAL1, SEC61B, PALM2AKAP2, PTGS2, TMSB10, NDUFA8, HSPA2, PHPT1, NDUFB6, KRT17, SMS, PLEK2, TMSB4X, RPL7A, PTHLH, TGFBI, KRT8, TSC22D1, TPPP3, PSMB7, POLE4, FEZ1, FOS, MIMS1, EGLN3, MMP1, CAV2, CDC20

Column: CAS-114-4732-s014.xlsx-C1_Enriched_Kegg_pathways-Unnamed_1
Caption: Table S9  Click here for additional data file
Genes (230): AREG, TPM2, HLA-F, STAT2, CCL5, EREG, HERC6, MRPL12, EIF4G2, SAMHD1, KTN1, IFI35, HLA-DQB1, BST2, TPX2, LAMTOR1, EFNB1, IFI16, TIMP1, PRRC2A, IFIT3, ATF4, TNFSF10, TRIM22, NICOL1, PSMC3, LAP3, TNC, STOM, ITGB4, AP2B1, INF2, LAMB3, HERC5, CALR, TAPBP, VIM, QSER1, CCDC85B, RAD21, ACSL3, MX1, GRN, HTRA1, ITGA3, PLEC, ECM1, SERPINE2, IGFBP6, ISG15, HSPH1, DDX60, WARS1, CENPE, ADAR, KRT15, ITGB6, RRM2, IFI44, BRIX1, PARP14, MDK, EPSTI1, TYMP, SPTBN1, TUBB, CD82, OAS3, P4HB, SLC1A5, SERPING1, UHMK1, PRNP, GBP5, CXCL11, OAS1, EHBP1L1, INHBA, PSME2, PRKDC, SLC3A2, EIF3B, TPR, SSR4, DSP, SMC1A, IFIT1, MKI67, IFIT2, CXCL9, STAT1, S100A13, CFH, STARD10, AIP, DSG2, ITGA6, RPS4Y1, EEF1D, NUDT1, KIF20B, LMNA, VARS1, SAMD9L, PSMB8, CTSV, HLA-C, SLC38A5, CANX, MTDH, PLXNB2, UQCRC1, FXYD5, APOL6, SERINC2, CLCA2, TNS4, SLC7A1, DSC3, IFIH1, NOLC1, ARL4C, IGFBP7, PPIB, OAS2, BIRC5, HLA-B, FGFBP1, IFI44L, COLGALT1, CD276, DKK3, SLC52A2, ISG20, CDH3, LTBP1, SLC16A1, ANLN, HNRNPDL, CENPF, CD44, C1S, AHNAK, GBP4, PLP2, COL17A1, RPN2, APOL1, APP, HLA-DRA, DSG3, LAMA3, NUCKS1, RRBP1, TOP2A, PDIA4, ATP2A2, ITGB1, ADIRF, HLA-A, SDC4, RIGI, DEK, ASPM, HLA-DRB1, CKAP4, ZNRD2, C6orf62, CSPG4, FAT1, NAPRT, TAP1, HSPA5, NFKBIA, IFI6, CXCL10, BSG, TARS1, MMP13, TM9SF3, PDIA3, MAZ, GBP1, NOP56, EMP3, GADD45GIP1, CLSTN1, NDUFS6, LAMC2, LY6E, ACP2, HMGB2, LGALS1, CKAP5, SMC4, C1R, DST, SCD, TMEM160, LGALS3BP, ASPH, CDKN2A, SYNE2, BRMS1, FOXM1, C12orf75, RNF213, HMGN2, PTPRZ1, SEC61A1, LSR, CD74, B2M, NDUFA13, GPSM2, NPTN, FOSB, NIPBL, MAN1B1, TAP2, TMTC3, EIF2AK2, RSAD2, SLFN5, DDX60L, SLC38A2, RHOD, PDIA6, ATF3, HSP90B1

Column: CAS-114-4732-s014.xlsx-C2_Enriched_Kegg_pathways-Unnamed_1
Caption: Table S9  Click here for additional data file
Genes (32): CHCHD10, MT-ND2, RPL26, AKR1C3, MT-CYB, AP2S1, RPL32, MT-ND5, MT-CO2, GCLM, MT-ND4L, RPL22L1, AKR1C2, AKR1C1, RPL15, MT-ND6, FTL, ERH, ATP5MJ, MT-ATP6, GPM6A, MAGEA4, NEFL, CTAG2, RPS5, RPS4X, MT-CO3, MT-ND3, MT-CO1, MT-ATP8, MT-ND4, MT-ND1

Column: CAS-114-4732-s014.xlsx-C3_Enriched_Kegg_pathways-Unnamed_1
Caption: Table S9  Click here for additional data file
Genes (67): CD24, PSMD2, JUN, GSTP1, PPP1R14B, EEF1G, DNAH5, CASP4, TUBA1B, PFN2, RAB1B, DRAP1, COL3A1, MMP10, ARHGAP45, TPM1, SRP9, PICALM, SESN3, COL1A1, TUBB, CTTN, MT2A, COL1A2, FERMT1, NREP, PRDX5, KRT19, RBM4, YWHAZ, ANXA5, SPARC, IVNS1ABP, CDK6, CAV1, TCEA1, PABPC1, CREM, RPS4Y1, RPS6KA4, GLRX3, SNAI2, TPM2, PMEPA1, TIMP3, IGFBP3, ODC1, KIF13A, YAP1, OCIAD2, TUBA4A, S100A2, FTH1, PRSS23, FHL2, TRMT112, CFL1, CAVIN1, HBA2, SH3PXD2A, CUL2, PALLD, RHOD, BANF1, RBP1, SERPINB5, AKR1C1

Column: CAS-114-4732-s014.xlsx-C5_Enriched_Kegg_pathways-Unnamed_1
Caption: Table S9  Click here for additional data file
Genes (37): SERPINB3, RPS5, SAA1, CTAG2, RPS20, GSTM3, RPL29, MAGEA4, NBDY, RPL26, BST2, MGST1, SELENOP, DEFB1, APOE, RPS19, RPS4X, RPL32, FXYD3, GTSF1, CXCL14, AP2S1, RPS13, KYNU, SLPI, FTL, SERPINB4, IFI27, RPL22L1, LY6D, SERPINB1, PDZK1IP1, CTSC, HLA-B, ATP6V0E1, CTSB, UQCRH

Column: CAS-114-4732-s014.xlsx-C6_Enriched_Kegg_pathways-Unnamed_1
Caption: Table S9  Click here for additional data file
Genes (86): SSR3, PDPN, HLA-C, LAMC2, HSP90AA1, FN1, ATF3, LAMB3, CXCL2, HSPD1, CYBA, HLA-DRB1, COTL1, INHBA, PRNP, CANX, TGFBI, TUBB, MRPL12, CXCL10, FXYD5, WARS1, LMAN1, TUBA1B, HSPH1, LY6E, VIM, LY6K, EIF5A, EEF1D, FKBP4, ARL6IP1, CALR, HSPA1A, NNMT, POLD2, DNAJA1, HSPA8, MT1E, CD74, F3, FST, KRT8, FGFBP1, HLA-B, CXCL1, HSP90B1, CALD1, UPP1, RPS4Y1, IRF1, CXCL3, KRT18, KDELR2, HSPA6, TCOF1, NFKBIA, HSPA1B, EIF4A1, ITGA6, TNFRSF6B, ITGB1, CXCL8, PLAUR, SERPINH1, MTDH, CCL3, UBE2S, EMP3, DNAJB1, RRAD, ACTB, IL32, GAS6, CCL4, CXCL11, SCD, LGALS1, CXCL9, IL1B, CCL5, IGFBP6, H4C3, SPARC, HLA-DPA1, CDC20

Column: CAS-114-4732-s014.xlsx-C8_Enriched_Kegg_pathways-Unnamed_1
Caption: Table S9  Click here for additional data file
Genes (88): RHCG, PERP, RAB10, IL36G, KRT75, RAB38, KRTDAP, S100A12, SPRR3, CASP14, KLK12, CD24, ABLIM1, SPRR2D, METRNL, FABP5, GLTP, NCCRP1, KLK10, KRT6B, BNIP3, S100A16, DSG1, RAB25, CSTA, ANXA1, FAM25A, GJB2, SULT2B1, HOPX, GJB6, CYSRT1, CALML5, LGALS7, DYNLT3, SPRR2E, KLK11, PI3, PKP1, ARLN, CLIC3, SCEL, S100A7, CALML3, SBSN, SLPI, JUP, SPINK5, SPRR2G, CSTB, CNFN, ALDH3B2, S100A7A, DEFB1, IL1RN, MALL, S100A9, TUBB2A, AQP3, DMKN, TGM1, CTNNBIP1, CRABP2, SLURP1, AKR1B10, IL36RN, KRT6C, S100A8, SLURP2, IVL, UPK3BL1, LGALSL, KRT6A, CASP4, GPR15LG, DSP, SPRR2A, KRT1, S100A14, TMEM45A, GBP6, DSC2, SPRR1B, DBI, KRT16, S100P, CRCT1, MAL2

Column: CAS-114-4732-s014.xlsx-C9_Enriched_Kegg_pathways-Unnamed_1
Caption: Table S9  Click here for additional data file
Genes (41): RPS29, LGALS7B, MT-ND5, PRXL2A, GSTM3, MT-ATP6, ATP1A1, IGFBP3, CLCA2, CRTAP, SLC7A5, RPS26, CBR1, EEF1B2, SLC39A6, CXCL14, RPS4Y1, PSAT1, GJB2, MT-ND3, AQP3, TPSB2, KRT5, NSG1, KRT15, MT-CO2, ATP1B3, SLC25A6, SLC3A2, CA2, TINCR, ID1, TP63, CTSD, SLC7A8, RPS10, MT-ND4L, ASS1, IGFBP2, PSMB10, TKT

Column: CAS-114-4732-s014.xlsx-C10_Enriched_Kegg_pathways-Unnamed_1
Caption: Table S9  Click here for additional data file
Genes (171): LAD1, JUP, CD74, SLPI, TMEM79, IFI6, KRT6A, S100A11, GBP1, METRNL, KRT75, CALML3, CXCL10, SPRR1B, APOBEC3A, HLA-B, S100P, IL1RN, CSTB, STAT1, TMPRSS11D, IFIT3, PERP, RHOV, SERPINB4, RBP1, DHRS1, SPRR2E, HLA-DRB1, SDCBP2, CCND1, ISG20, ATP6V0C, S100A9, CSTA, MX2, TMEM54, CTSD, DHCR7, GJB2, SLURP2, RHCG, SPRR2A, CTTN, VAMP8, DBI, KLK8, DMKN, CEBPB, LGALS7, KRT13, EPSTI1, KRT10, ATOX1, GSN, AQP3, RAB25, HLA-DRA, RAB11A, HEBP2, PHLDA2, CRABP2, PLAAT4, GPR15LG, MDK, S100A7, FAM25A, ZNF185, RSAD2, HLA-DPA1, FABP5, KRT1, SAMD9, CXCL9, LGALSL, CYSRT1, SCEL, HLA-E, KLK9, ALDH3B2, CD82, SERPINB3, CLDN4, DSG1, CTNNBIP1, TXN, TMEM40, HLA-DRB5, KLK11, TMEM50A, PITX1, CARHSP1, SBSN, MSRB1, GPX2, UBE2L6, ANKRD22, DRAP1, RAET1L, SAA2, KRT6B, PYCARD, GLTP, SPRR2D, OAS1, S100A8, TYMP, S100A12, IRF7, PDZK1IP1, TNFSF10, PRSS22, IFI27, IFIT1, LY6D, IL36G, DEFB1, CLIC3, CNFN, LGALS7B, IFIH1, WARS1, KLK13, LYPD3, FXYD3, CREG1, ITM2B, MALL, MAL2, KLK10, BBLN, KRTDAP, SAA1, KRT6C, KRT16, GBP6, LCN2, CALML5, GJB6, OASL, MSMO1, TMEM45A, EMP2, TUBB2A, S100A7A, CD24, TACSTD2, HLA-DPB1, SERPINB13, KLK7, ISG15, PPL, UPK3BL1, ZNF750, MX1, ATP6V1G1, DSC2, AKR1B10, IFIT2, NAGK, PI3, IVL, PLGRKT, KLK5, DYNLT3, SPINK5, GBP5, SULT2B1, HLA-C, RAB10, TGM1

Column: CAS-114-4732-s014.xlsx-C12_Enriched_Kegg_pathways-Unnamed_1
Caption: Table S9  Click here for additional data file
Genes (110): BNIP3, CITED4, GJB6, MAPK13, H2AC6, KLF4, TMEM265, CDA, S100A8, S100A16, CDKN2B, RAB31, SPTSSA, MALL, RHOV, LRATD1, PGF, RAB25, SPRR1B, PKP1, KRT6A, KRT16, ANXA1, DYNLT3, KRTDAP, NDRG1, TUBB2A, JUP, LDAF1, S100A7, S100A12, PI3, GPR15LG, KRT1, CSTA, MAL2, SPRR2A, ARLN, DDIT4, RAB11A, CRABP2, NIBAN2, RAB10, S100A6, HILPDA, TRIM16, SPRR2D, MKNK2, S100A9, SDCBP2, LAD1, PGK1, ID1, COXFA4L2, IGFL1, TPPP3, IVL, CARHSP1, SERP1, MAFB, CD24, DSP, CSRP2, DMKN, METRNL, SLPI, OVOL1, PPP1R3C, SH3BGRL3, OSTF1, CHMP1B, TMEM54, ALDH3B2, KRT6C, KRT6B, S100A14, FAM162A, EGLN3, KLK11, BICD2, PRSS3, GLTP, LDHA, GSTP1, H2BC4, SPRR2E, SULT2B1, CLIC3, SFN, PPDPF, KRT17, EIF4EBP1, TMPRSS13, DSG1, SERPINB1, CALM1, TGM1, NRARP, PERP, RHCG, DYNLL1, S100A11, IDH2, FABP5, CTNNBIP1, SBSN, VAPA, RALBP1, LY6D, YWHAQ

Column: CAS-114-4732-s014.xlsx-C14_Enriched_Kegg_pathways-Unnamed_1
Caption: Table S9  Click here for additional data file
Genes (287): DSE, CA12, ITGB4, PRSS23, CD44, PIEZO1, MCL1, FAT2, ASPH, THBS1, SLC7A8, AREG, CD47, N4BP2L2, LAMP1, ADAM9, SERPINB2, RTN4, SPEN, TNC, CD81, CAV1, TNFSF10, PLXNB2, RBM39, CD46, ITGB1, DLG1, IQGAP1, IGF2R, CTSB, COL16A1, CENPF, SYNE2, PDIA6, DSP, SLC3A2, B4GALT1, HEPHL1, INHBA, SEC63, ITGB6, MMP14, KTN1, HSPA1A, TUG1, SERPINE1, PTGS2, CANX, LAPTM4A, RSRP1, VEGFA, ATP2B1, QSOX1, CKAP4, CLSTN1, CSPG4, PRKDC, SLC20A1, ERO1A, HSPA1B, NRG1, ATP1A1, LTBP1, PPP4R1, LDLR, COL12A1, RRBP1, NPTN, DDR1, ANKLE2, SLC16A1, SPINT1, MED13L, PTPRK, HSP90B1, COL5A1, BSG, MMP3, SUN1, BCAM, FAT1, SLC38A1, NPEPPS, SEC62, MT-ND4, CLCA2, ALCAM, IGSF3, FN1, SPAG9, GANAB, GOLGB1, ZFP36L1, TM9SF2, GPNMB, KANSL1, TANC2, FGFBP1, DSC3, MACF1, MT-CO1, C1S, AHNAK2, HYOU1, MT-ND4L, SMG1, MT-ND5, ANKRD12, RPN2, SYPL1, TMED10, SEC61A1, CTSL, NFKBIZ, PTGS1, HNRNPH1, LAMB1, HSPH1, GALNT6, FST, LRRFIP1, SRRM2, AHNAK, SULF2, TENM2, ATRX, NFIA, PTPRF, SRSF11, LUC7L3, HSPA5, RBM25, ITGAV, PLEC, APLP2, AGRN, ATP13A3, PRNP, PNISR, MMP13, GLG1, AMIGO2, SERPINH1, ITGA3, WSB1, HLA-F, RCN2, EFNB1, FLRT2, POLR2J3, DYNC1H1, HLA-A, TGFBI, CDH3, ANKRD11, PLOD2, P4HB, SQLE, CCDC47, TGOLN2, SPTAN1, EIF3A, GOLIM4, SETX, AKAP9, COL4A2, CRIM1, PTGFRN, PDIA3, ECM1, DSC2, NECTIN1, F11R, MMP10, FLNA, PRRC2C, PDIA4, FUS, ITGA5, SLC38A2, PLAU, TAPBP, ARGLU1, CCL5, PTPRZ1, GLS, TAP1, FAM3C, F3, SDC4, ERAP2, TMBIM6, USP34, SPTBN1, LAMA5, DIAPH1, ADAM17, CLIP1, SERPINE2, PSAP, COL27A1, GPC1, COL17A1, LAMC2, DDX17, PNN, ITGA6, CALU, ATP1B3, LAMA3, FLNB, LAMP2, MET, ARL6IP1, EGFR, RNMT, EPPK1, NRP2, CDC50A, MTDH, APP, HTRA1, IGF1R, HLA-B, RBPJ, SEMA4B, LAMB3, TMEM87A, MMP1, COL7A1, CDH1, JAG1, PTHLH, SEMA3C, SDC1, CDK6, LTB4R, SLC7A5, TAF1D, TACSTD2, ACTN1, B2M, ADM, ITGA2, DUSP6, SON, RND3, OGT, THOC2, IGFBP6, EPHA2, DCBLD2, EIF4G1, CD109, LGALS3BP, CTSD, HLA-C, PLCG2, GJA1, NKTR, SLC2A1, NFE2L1, CD9, SLC16A3, CCNL1, ATP2A2, PHLDB2, VMP1, DSG2, RNF213, PARP14, ARID1B, MYH9, GRN, CALR, TIMP3, MT-ND2, PMEPA1, BICD2, DSG3, ZNF292, TPBG, RPN1, DST, SORL1, CHD9
